Paper: PMC11793825
Gene lists read by software from the paper's tables and supplementary files (Rummagene). Names were converted to human gene symbols, whatever the organism studied; row order is not kept.

Column: ppat.1012855.s015.xlsx-Sheet1-Name
Genes (30): APIP, RPL14, CRYAB, RPL15, RPS3, SNU13, HNRNPH1, ACTB, EIF3G, FHL2, MYORG, ROMO1, RPL21, RPS5, FDPS, RPL13, EGLN1, FUS, RPL27, OPLAH, TACC2, NAGK, RPL35, RPL18, SEPHS1, RPL36A, RPL31, PHYKPL, RPL37A, RPL23

Column: ppat.1012855.s017.xlsx-Sheet1-Name
Genes (7): BCAN, ATRX, ETFBKMT, HAO1, UROS, DHDH, PROX1

Column: ppat.1012855.s018.xlsx-Sheet1-Name
Genes (8): SUMO2, PIWIL1, NANOS1, PIAS1, AGO2, MYD88, SOAT1, REL

Column: ppat.1012855.s021.xlsx-Sheet1-Preferred_name
Genes (184): NCDN, SPARC, HSD17B4, RPL38, RPL37A, LSM3, SRSF2, CHMP1B, TENM2, RPL31, MYO6, GLIS2, NIPBL, ATRX, TBCC, TSPO, TK2, CDC37, UGT2A1, NUBP1, POLR2E, SUMO2, CHD7, COX5A, SRSF6, DNAAF2, CALU, EDA, ALKBH4, RPL11, AJM1, HSP90AB1, PCNA, NATD1, DDX17, UBL5, NEUROD6, ATP6V0E1, RPL14, PCBD2, TAF12, RPL23, MYO1H, PSMB6, SSR3, SLC25A3, PSPC1, SSR4, PFDN4, HADHA, SFSWAP, ITGA7, NUBP2, SUPT16H, CD109, RPL4, TIMM8B, MIF4GD, PTCH1, NOP14, LCT, CCT3, TOPBP1, CCT8, BCAN, MYORG, ACTBL2, TXNL4A, ACTB, PRKG1, RAN, ATP1B1, POU2F1, KLK7, GRWD1, MGST1, UPF3B, LSM8, TOR1A, REXO5, PDCD5, SEC61G, MT-ND6, GLYATL3, ADI1, CRYAB, PROM1, SF3B5, FABP5, IFRD1, ACOX2, RPS11, DESI1, TNNT2, SNRPE, NCAPD2, GULP1, DHRS11, MDH2, PDXK, SRXN1, APTX, GLUD1, CYP3A4, APOD, DBI, TIMP3, TXN, MT-ND3, TKT, NOP10, TRIB2, GART, SPCS1, ARPC4, NFKBIA, PDHA1, PHYHD1, GBE1, DOHH, ABCD3, TXNDC17, SLC23A2, COX6C, GLUL, MT-ND1, TOP2B, TRIP11, PLPP1, SRL, TP53BP1, AKR1B1, ABCC4, NUP62, RPL21, MKNK1, POLR3GL, ATP6V1G1, PRKCSH, SULF1, NHP2, RPL35A, TENT2, BIRC5, AHCYL1, GOLGA4, TPI1, LNPK, GLRX2, SNU13, UFSP2, TACC2, CYC1, CCDC86, PET100, SDK2, DAD1, SDHA, SNRPD3, PPP1R3B, HOXB7, PSMG2, CTSB, CREG1, ARPC3, COL4A5, RPL15, EIF4A2, HADH, NOL9, OTUD6B, LSM7, METTL6, SNX16, FIBCD1, BANF1, RPL7A, UQCRFS1, SCG5, SLC15A1, EIF3H, WIF1, MSC, CUTA
